Paper: PMC12464086
Source: Rummagene, which extracts columns of genes from supplementary tables. Genes are given as human symbols even where the study used another organism, and not in the table's order.

Column: jop-28-3-191-supple.pdf-1-Preferred
Genes (29): CHRNA1, GUSB, MAOA, CDC25C, CDK5, TRPA1, TP53, PSMB1, TRIM24, TOP2A, FPR1, SLC2A1, CDC25A, MAPT, CTSD, THRA, GPBAR1, HDAC2, CDC25B, TDP1, APEX1, CDK1, NR1I2, CSNK2B, PSMB2, KLF5, DUSP3, STAT3, TLR8

Column: jop-28-3-191-supple.pdf-2-Gene_Symbol
Genes (42): HDAC6, MMP2, CCND1, KRAS, TGFBR1, PIK3CA, SMAD3, FGFR1, CTNNB1, CREBBP, SOD1, DNMT1, PTPN11, PPARG, TGFB1, FGFR3, MAPK1, PIK3CD, EGFR, INSR, MET, UCHL1, RET, MDM2, SLC2A1, MTOR, ATM, MYC, EPHA2, MMP9, NOTCH1, PSEN1, NFKB1, AKT1, KDR, ESR1, FGFR2, TP53, STAT3, IDH1, SMAD4, BTK

Column: jop-28-3-191-supple.pdf-3-CTSD
Genes (37): BRAF, STAT1, RPS6KA3, FLT3, IKBKB, ERBB4, JAK2, ATR, AKT3, NTRK2, PRKCD, JAK1, CDK4, ABL1, PDGFRA, SMAD2, PRKACA, KIT, MAP2K2, PDGFRB, EPHB4, TYK2, CXCR4, MPO, RAF1, IGF1R, IDH2, ADAM10, CHEK2, AKT2, HDAC2, EZH2, CFTR, CDK5, NTRK3, ERBB2, MAP2K1
